Paper: PMC3634730
Source: Rummagene, which extracts columns of genes from supplementary tables. Genes are given as human symbols even where the study used another organism, and not in the table's order.

Column: pone.0062317.s004.doc-0-Specificity
Caption: premier 5 (PREMIER Biosoft International, Palo Alto, USA). The primer sequences are given in **Table S3**  Oligonucleotide primer sets used for detecting the transcript of rice β-actin and MMR genes. (DOC)  Click here for additional data file
Genes (6): MSH3, MSH4, MLH1, MSH2, MSH6, MSH5
